Paper: PMC10620438
Gene lists read by software from the paper's tables and supplementary files (Rummagene). Names were converted to human gene symbols, whatever the organism studied; row order is not kept.

Column: ars.2022.0203.nxml--Gene
Caption: from various cell samples was amplified using qPCR with specific primers as described in **Table 1**  Reverse Transcription-Quantitative Polymerase Chain Reaction Primer Design and SynthesisSLC25A1SLC25A2SLC25A3SLC25A4SLC25A5SLC25A6UCP1UCP2UCP3SLC25A10SLC25A11SLC25A12SLC25A13SLC25A14SLC25A15SLC25A16SLC25A17SLC25A18SLC25A19SLC25A20SLC25A21SLC25A22SLC25A23SLC25A24SLC25A25SLC25A26SLC25A27SLC25A28SLC25A29SLC25A30SLC25A31SLC25A32SLC25A33SLC25A34SLC25A35SLC25A36SLC25A37SLC25A38SLC25A39SLC25A40SLC25A41SLC25A42SLC25A43SLC25A44SLC25A45SLC25A46SLC25A47SLC25A48MTCH1MTCH2SLC25A51SLC25A52SLC25A53SCDSCD5PTGS2
Genes (56): MTCH1, MTCH2, PTGS2, SCD, SCD5, SLC25A1, SLC25A10, SLC25A11, SLC25A12, SLC25A13, SLC25A14, SLC25A15, SLC25A16, SLC25A17, SLC25A18, SLC25A19, SLC25A2, SLC25A20, SLC25A21, SLC25A22, SLC25A23, SLC25A24, SLC25A25, SLC25A26, SLC25A27, SLC25A28, SLC25A29, SLC25A3, SLC25A30, SLC25A31, SLC25A32, SLC25A33, SLC25A34, SLC25A35, SLC25A36, SLC25A37, SLC25A38, SLC25A39, SLC25A4, SLC25A40, SLC25A41, SLC25A42, SLC25A43, SLC25A44, SLC25A45, SLC25A46, SLC25A47, SLC25A48, SLC25A5, SLC25A51, SLC25A52, SLC25A53, SLC25A6, UCP1, UCP2, UCP3
